Paper: PMC6592127
Source: Rummagene, which extracts columns of genes from supplementary tables. Genes are given as human symbols even where the study used another organism, and not in the table's order.

Column: Table_1.DOC-1-Variable
Caption: acid (100:0.05, v/v) and acetonitrile. The separation was conducted in the gradient elution mode (**Supplementary Table S1**)  Click here for additional data file
Genes (7): NAA50, GRHL3, GC, PRDX2, DSE, PTN, GLS
